Paper: PMC11443667
Gene lists read by software from the paper's tables and supplementary files (Rummagene). Names were converted to human gene symbols, whatever the organism studied; row order is not kept.

Column: 13578_2024_1306_MOESM1_ESM.docx-1-Gene_name
Genes (5): HDAC1, BACH2, MGA, HIVEP2, FOXO1
